Gene lists read by software from the paper's tables and supplementary files (Rummagene). Names were converted to human gene symbols, whatever the organism studied; row order is not kept.

Genes (29): ARHGAP24, MTR, TP53, PTGS2, CYP2E1, FASLG, CCR2, IL12A, CD28, CTLA4, XRCC3, GSTM1, HIF1A, CYP1A1, FAS, IL10, TCEAL1, IL12B, ICOS, GSTT1, GSTP1, OGG1, MDM2, MTHFR, TLR9, CCND1, XRCC1, VEGFA, IL6
Column: 12881_2015_168_MOESM1_ESM.xlsx-Sheet1-Gene

Paper: PMC4436168
